Paper: PMC7547691
Gene lists read by software from the paper's tables and supplementary files (Rummagene). Names were converted to human gene symbols, whatever the organism studied; row order is not kept.

Column: 41598_2020_74035_MOESM4_ESM.xlsx-GenotypeRegression-Associated_Gene; 41598_2020_74035_MOESM3_ESM.xlsx-Filtered-Associated_Gene
Caption: study are from the original publication11; all LOD scores are given in Supplementary Table **S3**  Supplementary Table S3
Genes (14): ADAMTSL4, ANP32E, CD58, FCRL1, FCRL3, FLAD1, MRPS21, PBXIP1, PHGDH, PRPF3, RPRD2, SLAMF7, VANGL2, ZBTB7B
